Gene lists read by software from the paper's tables and supplementary files (Rummagene). Names were converted to human gene symbols, whatever the organism studied; row order is not kept.

Genes (23): GAPDH, EFNB3, EFNA2, EFNB2, EFNA4, EPHA8, EFNB1, EPHA3, EPHA10, EFNA5, EPHA1, EPHB2, EFNA3, EPHB1, EPHB4, EPHA4, EPHA7, EPHA5, EFNA1, EPHA2, EPHB6, EPHA6, EPHB3
Column: 41598_2017_Article_14549.pdf-87-Target_name

Paper: PMC5670207
